Source: Rummagene, which extracts columns of genes from supplementary tables. Genes are given as human symbols even where the study used another organism, and not in the table's order.

Genes (21): AMBRA1, ATF4, ATF6, ATG12, ATG5, ATG7, BCL2, BCL2L1, BCL2L2, BECN1, DDIT3, EIF2A, EIF2AK3, HSP90B1, HSPA5, MCL1, MTOR, SQSTM1, TSC1, TSC2, XBP1
Column: 41420_2018_Article_105.nxml--Gene
Caption: mammary development; only studies containing involution with several data points (no pooled samples) were selected2**1**  List of genes assigned to different groups based on their pathway membership as annotated in Gene OntologyATF6DDIT3EIF2AK3ATF4HSP90B1HSPA5XBP1

Genes (19): AMBRA1, ATF4, ATF6, ATG5, ATG7, BCL2, BCL2L1, BCL2L2, BECN1, DDIT3, EIF2A, EIF2AK3, HSP90B1, HSPA5, MCL1, MTOR, SQSTM1, TSC2, XBP1
Column: 41420_2018_Article_105.nxml--Apoptosis_GO_0006915

Genes (12): AMBRA1, ATG12, ATG5, ATG7, BCL2, BECN1, MCL1, MTOR, SQSTM1, TSC1, TSC2, XBP1
Column: 41420_2018_Article_105.nxml--Autophagy_GO_0006914

Genes (7): ATF4, ATF6, DDIT3, EIF2AK3, HSP90B1, HSPA5, XBP1
Column: 41420_2018_Article_105.nxml--UPR_GO_0006986

Genes (9): ATF4, ATF6, ATG12, ATG7, DDIT3, HPRT1, HSP90B1, HSPA5, XBP1
Column: 41420_2018_105_MOESM4_ESM.docx-1-Gene; 41420_2018_105_MOESM1_ESM.docx-1-Gene
Caption: time point. PCR primers for murine ATG7 and LC3 are given in Supplementary Table **S1A**  Supplementary Table S1

Paper: PMC6186758
